Gene lists read by software from the paper's tables and supplementary files (Rummagene). Names were converted to human gene symbols, whatever the organism studied; row order is not kept.

Genes (23): ABCA2 ADCY1 ANKRD36C AP2A1 CHST3 CSNK1A1 CYB561D1 DYNC1H1 FRMD8 GUCY1A1 HEATR3 MIF4GD NBAS NPIPB15 OR10G8 OR7G1 RAG1 SLC25A5 SLC4A4 SYNPO TAS1R1 TAS2R46 TRIM68
Column: gutjnl-2020-322196.nxml--Unnamed_0
Caption: 12 candidate patients. Further selected mutant type (MT)/wild type (WT) peptides are listed in **table 1**  Candidate top five peptides according to the binding-affinity of HLA-I alleles (MT IC50 and WT IC50) from three patients in HAN-high group and HAN-low groupHCC14CHST3OR10G8DYNC1H1CYB561D1HCC31TRIM68SLC4A4ABCA2GUCY1A3HCC04TAS1R1OR7G1ADCY1HCC18TAS2R46CSNK1A1ANKRD36CSYNPOHCC28MIF4GDAP2A1SLC25A5FRMD8HCC21HEATR3NPIPB15NBASRAG1

Paper: PMC8458084
